Source: Rummagene, which extracts columns of genes from supplementary tables. Genes are given as human symbols even where the study used another organism, and not in the table's order.

Genes (663): LITAF MGAM CIB1 ACTN1 RPS17 PFN1 PROK2 HBA1 RPL36 LILRB3 CCL4L2 RPL23 IGF2R SLC40A1 RPS8 RACK1 PADI2 HBB REEP5 RPS12 MMP9 HNRNPF ATF6 MPHOSPH8 TMSB10 CNN2 IL4R XRN2 CXCR4 SRPK1 CSTB RPL31 TANK RPLP1 ANAPC16 IFITM3 G0S2 CASP4 ZNF106 LAT2 ATP5MK RNF24 DHRS7 PTPRE C11orf58 VASP ELF1 SUMO2 B4GALT5 GRN IFRD1 RPS28 HSPA1A ANXA3 RBM25 FBXL5 SLC16A3 YBX1 ZNF292 IFIT3 RPS16 CD55 GAPDH ZC3H11A TRA2A CXCL8 WDR82 PDCD4 HNRNPDL CHD1 SLC2A3 KLF6 HLA-A ALOX5AP NIPBL TMX4 SAT1 JAML SELENOK HEBP2 RPL38 SFPQ RPL12 CDC42EP3 CPPED1 RNASET2 RPL27 STX3 GSTK1 MYH9 HNRNPA3 GGNBP2 SRRM1 CAMK1D CSDE1 COX7C GPSM3 GBP1 ANPEP H3-3A IGF1R SHISA5 CKLF JPT1 CCR1 SLC15A4 CYSTM1 ALPL RPL14 NACA S100A9 TKT RPS21 RPS2 PDLIM7 CREB5 MT2A ISG20 RTN3 MTHFS COTL1 GNAI2 PRRC2C DUSP6 FTH1 RPL13 S100A4 RNF13 SAMD9L GUK1 N4BP1 HRH2 COXFA4 GNG5 RPL17 GTF2I DDX60L GCA CAMP MME RPL11 MEGF9 RASGRP4 ZNF281 FKBP8 USP8 MCTP2 RPL28 RPSA EIF4B ERGIC1 CCPG1 NFIL3 RFLNB GABARAP IQSEC1 UBA52 PTGES3 RGL4 ARL6IP5 DYSF RPL4 RPL34 RBM3 TMEM91 HNRNPUL1 CAST CORO1A SH3BGRL3 TOMM7 CEBPD CR1 FGR NPC2 TNFRSF1B LRRK2 SPCS2 PYGL RPL6 IK GLIPR2 MYADM STAT1 PECAM1 ATP6V1G1 CCNY SELL MX1 MAPK14 ITGAM TIMP1 RPS6 IL32 RPS24 UBN1 NAMPT TAGLN2 ZFP36L1 PIGX EIF4A2 RSRP1 GIMAP4 BASP1 FUS MICOS10 CAP1 PGD NFE2 RPL10A PRDX5 PGGHG CFP LCP1 IFITM2 GCC2 TIMP2 RPL27A PAK1 SNX18 RNF213 MAP4K4 CMTM2 CDC42SE2 RHOQ RPL24 S100A11 GPBP1 RPLP0 RPS20 CD74 UQCR10 ABTB1 EVI2B LSP1 LAMTOR5 EGR1 HSPA8 SSR4 FLOT2 DEK RAB31 PHC2 RAB3D HSPA5 PARP9 CCL3L3 ARHGAP15 CIRBP IFI16 RPL19 RPS5 CD52 RNF130 RPL9 SDCBP RPL36A RAP1B BTF3 TXN PMAIP1 NDUFB1 RAB27A SNX6 RPS6KA5 TAX1BP1 MYO1F RAB5IF ASAP1 S100A6 XIAP HMGN2 HLA-F EPB41 PELI1 HNRNPH3 MT-ND5 PIP4P2 SCAF11 BCL2A1 SSR2 S100A8 TALDO1 ACSL1 R3HDM4 SKAP2 C6orf62 IL1RAP TSEN34 CDA FOXN3 RPS11 ZNHIT1 ANP32A ABHD5 RYBP ACTB ATP6V0B YWHAB PCBP2 TYROBP TPR SETX ADAM10 RGS2 NBEAL2 UBE2D1 GNAI3 TXNIP CYBA IRS2 MSRB1 TGFB1 OAZ1 PI3 GPR65 MBNL1 RPL35 UXT ANKRD12 NUP214 DGAT2 HCK CD47 C19orf53 RGS18 CYLD LYZ RPS26 WTAP FXYD5 S100A12 H3-3B SRSF3 CLIC1 SGK1 RPS15A CD44 SARAF HNRNPA1 APAF1 LBR RPS15 DYNC1LI1 RPL7A SERBP1 RPL37 FTL IFIT2 LMNB1 CYP4F3 ADGRG3 IL1R2 PSME1 PNISR ARPC2 RICTOR NUMB RXRA CTSC FCGRT PTP4A2 CD48 TRIM38 PTPRC HCST RPL22 VAMP2 NDUFB11 CDKN2D SF3B2 HNRNPH1 MAT2B KATNBL1 TNFRSF14 HNRNPA2B1 DUSP1 CKAP4 GPX1 VNN2 RPS18 PSMB9 ADM EIF3K HMGN1 PYCARD PSME2 SQSTM1 ARPC1B LILRA5 MORF4L1 TCF25 NCF1 HSP90AA1 GNG2 SPI1 PABPC1 JADE1 HSPA6 NARF RPL3 CEBPB RPS27 STK17B LILRA2 NDUFB3 RAC2 DDX3X PAG1 APOBEC3A GBP5 YME1L1 ATP5MC2 MYL12A HYCC2 PIK3AP1 YY1 JUND RPL18A PADI4 UBE2R2 FCGR3A RASSF2 ACTG1 EHBP1L1 GPR27 ARID4B PPP1CB SORL1 AAK1 RPL13A IFNGR2 SAMD9 TNFAIP3 SF3B1 EIF5 PRRG4 HP1BP3 ZBED11 TPT1 FCAR RPL8 TMEM154 PFDN5 RPL7 RPL32 CAB39 IL13RA1 SLC11A1 SEC14L1 UQCRB TLR4 SRSF5 RPL10 GMFG SH3BGRL MAPK1 IKBIP FRAT2 EEF1A1 RPL23A PPIA HBA2 RPS14 AIF1 ALOX5 PSAP PPP1R2 SET FCER1G TNFAIP2 BRI3 RPS27A ICAM3 PARP14 IL6R P2RY13 CST3 RPL18 BST1 IFI6 AGTRAP TMEM123 BTG1 RPL41 APLP2 PDE4B PCNX1 SRGN ADGRE2 RPS9 VIM UBE2I MAP3K2 IL2RG ITGB2 NOP10 LY96 TUBA4A PTMA GBP2 SLC25A37 ISG15 RPS23 KPNA4 GPCPD1 CYTH4 MAP3K1 ATP6V1A RPS10 ZNF652 STEAP4 IL1B COX4I1 FOSL2 ALDOA H2AC6 RILPL2 IQGAP2 NPM1 SAMHD1 OAZ2 EEF2 BCL6 PHF20 NFKBIZ FCN1 AQP9 CLEC12A MMP25 TRIM22 PSMB1 BCLAF1 ATP5F1D MXD1 ARPC3 BACH1 RPL39 PLP2 DOK3 RPL36AL HACD4 CALM2 RPS4X OST4 UBB SERF2 TRMT112 HINT1 RPS29 NOSIP RPLP2 RBPJ RPS7 APOL6 UBXN2B IL17RA RAB14 PPIF AMPD2 PPP2R5A NQO2 DMXL2 HNRNPD MT-CO1 SP100 ATP6V0D1 SRRM2 FKBP1A C5AR1 RNASEK HNRNPC SPCS1 LAMTOR4 NFKBIA RPS13 NUB1 ZFP36L2 FAU DICER1 EIF4E3 RHOG PIM1 PICALM NRBF2 ERBIN MYL6 FCGR2A RPL5 RPL37A PIK3CD TSPO ATP5F1E UBL5 FPR1 LYSMD2 DTX3L DRAP1 PPP2R5C RPL35A RAP1A FPR2 TET2 RPS25 HERPUD1 CTSD KHDRBS1 RABGAP1L MT-ATP6 PPP1R10 TAP1 CST7 PTGS2 IFI30 REL KCNJ15 FCGR3B RPS19 USP10 LST1 QPCT ZNF467 S100P ZYX ZEB2 RPL21 RPL26 NABP1 WNK1 EDF1 RBM8A EPC1 TSC22D3 RPL29 EEF1B2 RPS3 HMGB1 MYD88 RPL15 CHST15 ACAP1 SMAP2 ANXA1 RPS3A NCF4 GPX4 TRANK1 EP300 CHMP5 TAF7 DNAJA1 HMGB2 RNF149 CARD16 PXN RPL30 NDUFA13 METTL9 RBP7 BRD2 ENY2 CSTA YPEL3 JARID2
Column: 41421_2024_671_MOESM2_ESM.xlsx-Supp_Table_29-Unnamed_8

Genes (376): NAPA S100A12 PARP14 FAU RPL7A HLA-E RPL11 PSME2 MYH9 GIMAP4 TUBA4A S100A11 RPL12 RPL30 DHRS7 GNB4 GBP5 RPS12 IRF9 PMAIP1 ACTG1 SP100 SAMD9L CD46 SPI1 MT-ND2 FXYD5 WIPF1 RIPOR2 ATP5MC2 ALOX5AP OST4 CSRNP1 TMEM123 AURKAIP1 TSC22D3 S100A6 RPL7 ITGB2 RPL18A H2AZ2 PPIB CD44 EVI2B PTPRC RPL19 FCN1 HSPA1A ATP5MG PPIF TRANK1 BTF3 PLSCR1 RESF1 DRAP1 FCGR3B NABP1 WASF2 CST7 RNF13 NAMPT RPS15A VPS28 CORO1A CTSD IRF1 SLC2A3 PLEK NUB1 NDUFB3 DUSP6 FCGR2A SERPINA1 RPL24 CXCL8 RBP7 RPL10 RPS21 ZFP36L1 TNFSF13B MBNL1 CTBS RNASE6 MEFV ARPC5 SNX6 NOP10 FFAR2 COX6B1 FYB1 TNFAIP6 PTBP3 NACA GAPDH EEF1A1 DMXL2 IFI6 TYMP MT-ND5 GK AIF1 EEF1D NT5C3A TAGLN2 PIK3AP1 FTH1 VMP1 MT-CO3 CSF3R GPX4 SAMD9 TIMP1 MXD1 SH3BGRL3 IFI16 TRIR FAM8A1 MYL6 PGAM1 UBE2L6 SHISA5 TRIM38 COX4I1 RPL18 CCR1 RPL14 NEDD9 LYST RPL29 USP15 CTSS UBE2D3 DAPP1 EIF3K EMP3 TXN RPS14 UBE2J1 CLIC1 TNFSF10 OGFRL1 MT-ATP6 SNX3 LYZ VIM RPS16 ACAP1 S100A8 CMTM6 BAZ1A CHMP5 RPS3A ITGAM DNAJA1 UBB FPR2 PTGS2 RPL36 PRKAR1A UBR2 PGLS NFKBIZ LPCAT2 RPLP1 IFITM3 TET2 RPL26 N4BP1 HMGB2 TXNIP MT-CO2 PSMB9 CXCR2 NDUFA13 LYN ACTR2 RPS3 SP110 GLUL TNFAIP3 SAT1 GNAS DTX3L RNF213 RPS20 GBP4 ACTB MYL12A SELL CYP4F3 PRELID1 XRN1 CYBA ARPC1B ADAR FMNL1 OAZ1 SAMHD1 MT2A RABAC1 TNFAIP2 SMCHD1 BBLN JUNB RPL8 SLC15A4 IFITM1 CIRSR IFITM2 SERPINB1 RPS19 TRIM22 FGR ISCU RSAD2 C6orf62 NMI NQO2 RPS13 GBP1 BRI3 CSF2RB TNFRSF10C CYRIB FAM107B RPS15 ITM2B RPL36AL NARF ATM SEC14L1 ZCCHC2 ALDOA RPS8 BTG1 SRGN RPS23 IFI30 YPEL3 PARP9 HLA-C RPL6 HLA-A CSTB IFIT5 RPL27 HERC5 TBC1D10C LYSMD2 ATP5IF1 ATP5MF RPS24 ZFP36 FKBP8 SECTM1 RPL37A ANPEP HRH2 QPCT SCO2 LAMTOR5 ISG20 FGL2 SNX10 RFLNB SLC25A3 S100P RPL13A APOL6 FTL MMP24OS LRRFIP1 FNDC3B CPPED1 RPLP2 CD48 GBP2 MX1 NFKBIA PFN1 SOD2 LAMTOR4 RAB27A MT-CO1 PELI1 DDX3X TSPO EGR1 RPL39 GNG2 MT-ND1 DDX60L TMEM154 RPL13 RPS10 RPS18 NCOA4 LRRK2 SERF2 IL1RAP TUBA1A SMAP2 IFIT1 CHCHD2 NIBAN1 TAP1 COMMD6 CDA RPS7 RPL35A ATP5F1E RPS17 MNDA S1PR4 RNF149 PRDX5 DBI CNN2 CLEC7A CSNK2B MX2 MT-ND4 S100A4 TAGAP IL1RN B2M UBE2D2 XAF1 PTEN BACH1 MT-CYB LAMTOR1 RPL9 IFIT3 PSME1 LTB CST3 RICTOR STAT1 ABTB1 UQCRB P2RY13 BSG IQGAP1 RPS28 HLA-B ZNFX1 STAT2 PROK2 RPL15 H3-3A EIF2AK2 REEP5 IFIT2 ISG15 RPL32 MBOAT7 TMSB10 ZBED11 HSH2D ZC3HAV1 RPL3 RPL37 RIGI SPCS1 RACK1 MT-ND3 FOS IL13RA1 METTL9 LIMD2 SGK1 RPS6 TKT GRN ATP5PF
Column: 41421_2024_671_MOESM2_ESM.xlsx-Supp_Table_29-Unnamed_16

Genes (1694): CDC25B BTF3 PSME2 RTN3 PTBP1 S1PR4 IKZF3 IL10RA ENO1 EIF2S3 HSP90AB1 SEC11A TAPBP RORA ITK LSM6 ANXA5 PUF60 XPO6 SSR3 RPL13A CMTM6 MRPS18B PNN RPL37 RGS18 LY9 APOL6 UBA2 SKP1 SF3B1 IL7R SIPA1 RPL18A THOC7 ATP1B3 RAB2A NCBP2AS2 ZYX ATP6V1F MAL CIB1 GTF2A2 MVP DDX24 TPM4 RPL26 UBE2L3 PIK3IP1 COPS6 HAX1 BRD7 DHRS7 FDFT1 HMGA1 RPL27A TRAPPC2L UBAC2 MDH1 SUPT16H KMT2A OPTN POLR2G CCR7 NDUFV1 GABPB1 COX6B1 COXFA4 TMEM256 GTF3A MRFAP1 REEP5 TGFB1 RALY SUSD3 BIRC3 MAX LTAP1 FPR1 MGST3 LYAR SEC62 YTHDF2 TLK1 CCT8 THOC2 KRR1 GZMA HLA-F PROK2 PYURF NDUFB9 RPL7A ACAP1 WBP2 RBBP4 CNTRL KHDRBS1 UBE2J2 PLXNC1 BABAM1 TMEM154 TMC8 KMT2E MRPL51 ATF7IP ATP5PD RTRAF UBL3 PRMT1 MCRIP1 SRSF11 RHOH PRDX2 FYN KLRG1 TNFSF12 ATP6V0E1 SERPINA1 PDE7A NDUFA5 DDOST GTF2H5 PIK3R1 RPL34 FAM162A HSPA9 BLOC1S4 IRF3 ARGLU1 EIF3H GRK6 MRPS34 KLF3 RPS10 SPCS2 ANP32A RUNX3 ILF2 PLEKHJ1 NDUFA13 PPDPF FOS SRSF8 HNRNPA0 TMEM14C ARLN PLAAT4 SEPTIN6 PAXX SRP19 NCF4 IL6R HOPX EIF3F DCK ATP5MJ CXCR1 HSP90B1 SPOCK2 FXR1 LYST ABTB1 RPS14 MKNK2 ABRACL MIER1 SUMF2 SELENOH S100P SDHD CAPNS1 CMC1 FNTA LMAN1 STAT1 ERH NCF1 GNB1 SRSF1 COMMD6 CDC42 CD27 SRP9 GNAQ SH3BP1 SNRNP70 TMED9 CYTH4 F8A1 RGS2 ELF1 SQSTM1 CELF2 TUFM THAP11 HNRNPA2B1 UBA52 GZMM SDHC ATP5IF1 SH3BGRL3 BCL2A1 GSTO1 RBBP7 CREBRF CD69 PSMC3 CHD4 ABT1 NDUFB6 ABHD17A PHF3 CTSS RPL31 FKBP2 RAB29 IFITM2 NUCLEOLIN BUD31 SLC2A4RG PDCD5 VDAC1 HAPSTR1 TSR3 CD6 RTN4 MYADM VAMP5 KDM5A SNRNP200 LAPTM5 RSL1D1 FGR NONO PLEKHA1 FDPS FOXN3 TMEM147 KLRB1 FLI1 EMC10 MLLT6 IL32 MME ARL6IP1 CD46 STK10 USP15 GNAI2 PTBP3 FFAR2 IL17RA AAK1 SDCBP TRAT1 RAC2 ATP5F1A BCL2 RBM6 FCGR2A SMAP2 PFDN2 RBX1 RBM38 CNIH1 DENND3 ZAP70 MSN STK17B TNFRSF25 PSMC5 NOP10 ANXA2 APOBEC3C CHMP5 RBIS NSA2 RGCC ARPC5 DBI SF3A3 CKLF ARL6IP4 RPS28 SARAF CD84 BDP1 LSM3 EIF4B ESD STUB1 HNRNPH1 SEPTIN9 GYPC RPS3 CDKN2D NOL7 TPGS1 ATP5F1C RCN2 NDUFA6 ATXN7 KDM6B GNAS DNTTIP2 PRDX6 SEC61G ACAP2 CD74 GCA TUBA4A BBX SEC61B VEGFB ITM2B GHITM EIF3G POLE4 CD4 VMP1 SAMD9 NAA10 PTMA S100A6 MYO1G LST1 SKAP1 TNFAIP2 H1-10 ADSS2 TCP1 MRPS18C REX1BD SHISA5 RRAGA HDAC1 RPS16 RAB11A ATG3 VDAC2 CYP4F3 SF3A2 NDUFV2 FUNDC2 GPX4 VASP AIF1 COMMD7 HNRNPR PCED1B UQCRFS1 TRIM22 DUSP1 SRSF2 CARD8 PTEN RPS17 COX6C CCNI MIDN RPL30 RBM47 CEP57 SUN2 IDH3G NUCB1 SRSF6 METTL23 MT-ND5 ZNHIT3 ARHGAP30 MRPL20 TMEM259 BCL6 C1QBP LY96 RPL6 CFL1 TNFSF13B SUMO2 VSIR SNX6 CUL3 MT1X NABP1 THUMPD1 HLA-A HLA-DRB1 SNU13 MTERF4 MMP24OS PTPN4 UBE2R2 BRI3 ATP5MK ZBTB38 GIMAP7 TBC1D10C FKBP3 NICOL1 GLG1 SELENOS ATP6V0B SEMA4D DDX17 NUP210 COX7C SLC6A6 RAP1B SDHA CANX PABPC1 CSF2RB UBE2D2 NLRC5 FDX1 SPAG7 NAMPT RPL13 ATP5MG CCT3 RASAL3 CPEB4 H2AZ1 MACF1 CPPED1 CAPN2 YWHAQ ANXA11 NMRK1 OAZ2 TAF9 SYNE2 TMEM258 PA2G4 PITPNC1 IGF2R XRCC6 DEDD2 IMP3 PCBP1 LRP10 FYB1 GNB2 GOLGA7 CCT5 MKRN1 EIF1B THYN1 NPC2 EIF3E MRPL41 P4HB TXN2 SLC11A1 NDUFAF8 CCT7 PDAP1 LEF1 NDUFB7 PRP4K MYL12A SLC25A39 DCXR RPL19 FAM174C DPY30 RPS26 CDC37 MT-ATP6 EIF5A VIM PAPOLA RASSF5 COPS9 GCC2 MRPL34 RPL41 NOP53 DPP7 DNAJA1 OSTF1 MICOS13 RPL3 BACH1 MRPL57 COX6A1 S100A10 ROCK1 PHB1 TXNDC17 IFT25 MBOAT7 SRP72 SYNCRIP TERF2IP IFIT2 LUC7L3 TM9SF2 NCOA4 ARL4C NOP58 SAP18 APRT COMMD3 HSPD1 FGL2 NDUFA10 LAMP1 CYBC1 PREX1 EIF3L MT-ND1 MYL6 G3BP1 ALOX5AP JMJD1C MRPL54 HNRNPA3 PCM1 FTH1 GGA1 RPS18 CDA UTRN DCTN3 DYNLRB1 RPS15 PLEK RNF7 UBE2D1 PNKD TAF7 CTDNEP1 CD52 EIF4H OAZ1 CD3E PCNP PCNX1 TECR RAP1A EIF6 OCIAD1 GUK1 TIMP2 STX3 NDUFS7 SAT1 ARHGDIA LITAF NDUFC2 ANKRD49 EDF1 MCL1 NPM1 CALR ARHGEF3 C5AR1 CCL5 ITGB1 FLT3LG CCND3 TSLIG1 TLE5 MESD RPS4Y1 RPL28 ADH5 FRG1 DUSP6 COX14 TAGLN2 PAIP2 RPS27 TES NRBF2 SF3B5 ANKRD12 HSPA1A IFITM3 CTSD POLR1H MPG DUT VKORC1 DGKA LAMP2 PCBP2 SLU7 ERGIC3 NSMCE3 PHC2 CCNG1 RPS24 DUS1L ASAH1 UXT INTS6 RNPEPL1 LDLRAP1 PSMB2 PSMG2 PITHD1 FLNA PDCD10 NDUFB4 ATRAID CHMP4A PLP2 CHST12 IL16 UBE2G2 EEF1A1 CHCHD10 RPL15 KRT10 HCK P2RY8 RAB18 ARHGAP9 POLR3GL CD96 CASP8 PRRC2C RNASEH2B NECAP2 UBTF APOBEC3G RTF2 COX5B CCT2 LAPTM4A RCAN3 PYCARD LCK URI1 FAU NAP1L1 RPS19BP1 WASHC3 ETS1 RPL23 ARID4A EMC7 RPS3A SERBP1 HINT1 ANAPC11 SNRPF VPS36 RNPS1 DOK2 NSG1 JAK1 RPL12 MAF1 NDUFS5 HNRNPDL KCMF1 LSM7 USF2 CCND2 RPS29 SRGN SNX10 H3-3B PILRA GBP1 SUMO1 RPN2 EMC6 RAB7A NDUFS6 RBMX SERINC5 FIS1 TUBB HIGD2A MFNG FAAP20 S100A11 SRSF10 RPLP1 BANF1 RPL14 CIAO2B KIF2A MANF TMEM50A HIKESHI CNOT6L H4C3 SRSF5 SRSF7 PURA DNAJC8 FCER1G AUP1 ARID1A ANP32B CCDC12 GZMK TRIM28 NOSIP RPS23 RPL18 ARFGAP2 LBR DNAJC7 MX2 YTHDC1 RBM5 MT-ND4L PPCS TMPO RPL9 EIF2A CORO1B SH3KBP1 TREM1 LYSMD2 TOP1 TAF10 PSMB3 ITGB2 RNASET2 SELENOW DDX3X DDX46 RPL39 PIM1 PPM1G SMARCC2 ADGRE5 CITED2 HLA-C YME1L1 EIF3B ITGAL PDIA3 PSTPIP1 LGALS1 ZNF706 GNG5 SOD1 LILRB3 C19orf53 RPS2 PMPCB ACP1 PFN1 YWHAB GRK2 TMEM63A RHEB MYO1F UQCR11 CWC15 NCF2 S100A12 YWHAZ LYN PEBP1 POLR2B RASGRP1 RPS4X TANK RPL21 PPP1R7 TNFAIP8 EIF1AX NDUFAF3 SP100 SRM CLPP RPS20 TXNL4A UBXN1 LCP1 EEF2 TPR RPS5 UPF3A AHSA1 TMSB10 NACA PTGS2 SSNA1 NT5C NIFK PNRC1 HADHA SIGIRR PRPF6 CYLD RPL24 IGBP1 MNDA SEC11C N4BP2L2 LDHB PPHLN1 SNRPG CST3 IFI6 PHF1 LY6E HYCC2 HNRNPC DGCR6L TMEM219 ODC1 RPL35A RPL22L1 BRD4 OSTC LBH EIF3A PPP1CC CCDC91 UPP1 RNMT MRPS12 RAF1 ITGB7 TXN YIPF4 MT-CO1 PIM2 BLOC1S1 RALBP1 STING1 HSPA6 MTDH GRAP2 CD53 RWDD1 RPL22 PCF11 CLEC2D KLF13 BASP1 RPL36A NDUFB2 FGD3 MAF CRBN PPP1R35 TAX1BP1 OCIAD2 EIF3M SELENOM RSRP1 MRPS7 EHD1 PCSK7 COX4I1 PTPRC RPS8 RPL11 PSMA2 SMCHD1 EIF3K NCK2 MRPL43 LSM2 RPS6KA3 PPP4C NKTR UBE2D3 PSMB1 RPS12 ANAPC5 PRF1 HLA-E ILF3 COX7A2L YPEL3 ATP5MF PRDX5 MRPL18 SGK1 EFHD2 MYDGF JPT1 NDUFA12 EGLN1 GLRX MRPL14 USP16 SUCLG1 VDAC3 CXCR4 ZNF148 PPIB CD2 ESYT1 RAB31 NASP GLRX5 CCSER2 TBCC ZFAND6 NDUFB5 GLUL TLE3 VAMP8 ANXA1 EPRS1 ICAM3 RPL37A ZRANB2 ITGA4 PECAM1 RPS25 SMIM7 MRPL3 ANXA6 OSBPL8 CXCR2 RESF1 YIPF3 TBCA PRDM1 SNRPC GLS MEAF6 ALKBH7 SCAMP2 LAMTOR4 PSMB6 FAM50A UBALD2 TRAPPC4 IAH1 TNFSF10 RASA3 CYBA THEM4 RANBP1 EIF5 TTC14 RSL24D1 BUD23 MT-CYB SMARCE1 SSR4 RGS10 UFC1 TIAL1 ZFP36L2 GIMAP1 TMEM243 ERO1A SPN HMGB2 DYRK2 SAMD3 ZNF428 LRRFIP1 PSMA5 CISH BIN1 ARL5A RNF125 PPP1R14B KRTCAP2 ATP5ME UQCRH RAB11FIP1 MORF4L1 SLC75A1 TUT7 FAM107B TOX4 CEBPB APEX1 MT-ND6 RPS21 FCGRT RSBN1L TRIM38 SRSF3 PRKCH SLIRP PABPN1 ST13 BOD1L1 ARPC4 CDK2AP2 PFDN5 STAT3 ACTN1 P2RY13 C11orf58 SORL1 S100A4 CTBS RPL23A CD247 NBDY C15orf40 NOP56 CFDP1 YWHAH NDUFB8 REXO2 HSP90AA1 METTL26 FAM204A POLR2J TMEM160 ACSL1 DBNL TSEN34 RNF149 MT-CO2 MMP25 GTF3C6 DBP CD3G PSMD7 HLA-DPB1 TAF1D MSL1 TGOLN2 PSMF1 CXCL8 CD63 PABPC4 PSIP1 EVL SUB1 RPA3 CCZ1 HSPA5 SNRPD2 COTL1 SH2D1A EEIG1 NUMB B2M NINJ1 S100A8 IGSF6 CSF3R MIF SELPLG SSBP1 EIF4G2 PPP2R1A DAP3 KIF5B PHACTR2 MT2A PLAC8 SNRPN SNF8 POMP CCT6A CCDC107 STRAP HBB CSK PGLS SUMO3 NCOR2 UCP2 RBM3 SLC2A3 SEPTIN7 CYRIB WNK1 AQP3 HDDC2 RPL4 ZFP36L1 RIPOR2 ZC3H15 DGUOK GABARAP TTC3 TRA2A PARP1 EIF2S2 KLF2 RPL10A ATP5F1E ARF6 TCEAL8 CD99 NIBAN1 STX16 LEPROTL1 PKN2 AKAP9 GSDMD SLC25A3 FNBP4 SPCS1 IRF1 MRPS21 LAMTOR5 CNN2 RPL5 VPS51 BCAS2 RHOG TUT4 TRAM1 PTPN7 PNRC2 GIMAP2 SHFL CIRSR EMC4 GBP4 MPRIP NDFIP1 XBP1 PSMD2 TRA2B SMC3 OFD1 M6PR DDX18 RAC1 SFPQ RPL10 CD7 NUDCD2 FOXP1 COX17 RPS7 SPCS3 PHIP TRAPPC6A ETFB IL27RA ATP5MC1 SNRPD3 IDS CD164 CLNS1A CD47 JAML TMEM230 IFNGR2 CXCR3 ADRM1 BTG2 UBB ADD3 BCL7C HLA-B MT-ND3 BBLN PPM1K PAFAH1B1 CAP1 POLR2E MED10 MAZ SMDT1 EIF4A2 MBNL1 RPS13 OXA1L SAMHD1 PPIA NDUFAB1 HSPB1 YY1 ECH1 RAD21 EPB41 DNMT1 CAMK4 AKR1B1 CLTB NDUFB10 CIRBP CST7 SELENOT YWHAE CD5 TEX264 CCM2 METAP2 MFF SH3GLB1 TMEM203 COPS5 CDC123 FAM89B EIF3D FCGR3B CHURC1 SON RPL36AL FKBP11 ARID4B DHX36 FPR2 EID1 PRDX1 ODF2L AQP9 PSMD8 ATP5F1B RPS27L CDV3 FRAT2 TAF15 SSBP4 ST3GAL1 CLEC7A SUGT1 MARCKS HNRNPA1 HNRNPD RPAIN FBXO7 ANP32E LSM10 NUDC RACK1 SNX17 SATB1 GIMAP4 TYMP METTL9 C12orf75 NHP2 SLC25A6 ANXA2R DRAP1 ATXN10 ERAP2 ZNF292 MPLKIP SBDS ARF5 PPA1 EML4 ATP1A1 SEC14L1 POLR2J3 CASP1 TSC22D4 RPL7L1 G0S2 SOD2 AKAP13 PPP1R12A EIF3J RPL27 LIMS1 HNRNPM RPS15A SYF2 PRELID1 AIP RASSF2 TMEM14B PELI1 SLC25A5 TSPYL1 ISG20 BCL11B SLC3A2 MDH2 IQGAP1 IDH2 MRPL52 ORAI1 NUTF2 HECTD1 HBA2 RPSA PIH1D1 CNOT7 HMGB1 CLEC12A DNAJB6 HSPA8 PDIA6 IFRD1 SPTAN1 PGP ZMAT2 EVI2B SRPRA LPIN2 SDF4 ORMDL1 POLR2L CEP350 CYTIP U2SURP NCK1 PSMA1 SIVA1 MYCBP2 ASF1A ARHGEF1 TMEM59 STEAP4 CUTA CTSW TCEA1 TMEM248 RFC1 TRMT112 NAP1L4 MTRFR PDCD2 OGFRL1 RNASEH2C TMEM208 PYGL MICOS10 TTC39C PCID2 SLC38A1 RPN1 R3HDM4 SASH3 CRIP1 RICTOR RPL7 OGA PQBP1 ARL2BP CD40LG CAST PICALM KTN1 CBX6 RPS9 TNFRSF10C GNAI3 RHOF ALKBH5 DGKZ MXD4 LRRK2 POLR2I RPA2 FBXW5 STK4 TRADD SKAP2 SSR2 TPT1 SSB PNISR ARHGAP25 NUP214 RPS6 TUBA1A MEGF9 GSTP1 DAD1 TNRC6B STT3B RPL8 MRPL11 EEF1B2 ATP5MC3 RBM17 APH1A GPR65 RPL17 RPLP2 FKBP8 METTL5 ZDHHC18 PSMB7 MZT2B TMF1 CLPTM1L HMGN3 TMC6 ACTG1 CHD1 ATM KPNB1 MGMT CCDC66 RBL2 GABARAPL2 PIP4K2A LYZ MPHOSPH8 COX5A NCBP2 GADD45GIP1 PHF11 EIF5B TMEM9B RAB5C SNRPE SF3B6 TAGAP WDR82 XRN2 TC2N FXYD5 POLR1D SELL BST2 SLC25A37 ATP5PB CALM1 RPS6KA1 IRF2BP2 PPP1CB NDUFA11 CD55 C14orf119 HMOX2 CD81 MTLN PAK2 FCMR ACTB WASF2 S100A9 DDX5 PRKAR1A GPR183 TRIR TXNL1 MCUB YBX1 ICAM2 LSM5 TMBIM4 OTUB1 IQGAP2 H3-3A LPXN MED4 ANKRD44 NFATC3 TET2 PTGES3 RAD23A SSH2 ITM2A SS18L2 CD3D MZT2A SET EIF3I NDUFB11 DNAJC21 MSRB1 CALM2 TBCB BIN2 TNFRSF1B UQCRC2 COPZ1 HERPUD1 HMGN2 RPL35 PDCD4 NME3 TMED4 CCDC88C PTPRE SLFN5 TMED2 GSTK1 CLTA SEPTIN1 LRPAP1 LAT POLR2K TMEM238 TYROBP PHPT1 RNF13 TOMM22 MYC HMGN1 NDUFC1 TAOK3 IER3IP1 SNRNP40 CMPK1 AKIRIN1 C12orf57 TRABD PBXIP1 PTGER2 SPSB3 SNRPB CCNDBP1 TOMM7 HSPE1 ALDOA GMFG AHNAK ACTN4 APBB1IP PIN1 CHCHD2 CTDSP2 DAZAP2 UBE2B SYPL1 CCT4 LSM8 CCDC85B TNFRSF1A ENY2 CELF1 NEMF REST HNRNPK LSP1 UQCRB SRI TSPAN14 HNRNPF SYNRG ARL6IP5 SVIP RPLP0 SPI1 SNRPB2 PKM CNPY2 DYNLL1 CLK1 ITSN2 VPS13C PHB2 OST4 RNF126 STOM MT-ND4 TALDO1 PPP2R5C ARPC5L ACTR2 MRPS6 CACYBP RPL38 CCPG1 NKG7 NDUFA1 IER2 RAN C9orf78 MACROH2A1 RASSF3 CD48 ARID5B BCL7B FBL TADA3 CHD2 WIPF1 UBN1 FBXL5 CYP20A1 GIMAP6 NUCKS1 NDUFB3 BUB3 JUNB EMP3 TOMM20 TMED10 ATP6V1G1 SYTL1 DDT CYFIP2 MAP7D1 LDHA PTAFR COX20 ABHD14B RPS27A RPL32 CYCS CLDND1 MXD1 RNH1 UBE2I SNRPD1 TMEM134 TKT RPS11 LIMD2 PARK7 GLOD4 GSPT1 GOLGA4 RPS19 ZFP36 NUCB2 CFLAR ATF6B ANAPC16 MYH9 CEBPD DNAJC19 RNF130 DENND2D ENSA ID2 CALM3 RAB8A SUPT4H1 DOCK5 GATA3 HIF1A DSTN ATP5MC2 MT-CO3 SIT1 ARPC3 NDUFS8 GBP5 HCST TRAF3IP3 LSM4 MAGOH CMTM2 DNAJC15 RPL36 SRP14 NAA20 PRMT2 BTN3A2 RNF24 SMG1 FTL AP2M1 NR3C1 MAP3K2 SCP2 CREB5 AIMP1 NSMCE1 PYHIN1 HAGH USP8 EIF4A1 PSMA3 TNIP1 TESPA1 ATP5PO LTB RTF1 DUSP2 AKNA RPL29 SELENOK EZR SCAF11 VNN2 MGAT4A SYNE1 ATP5F1D SDF2L1 BAX UBE2N DYNLT1 ERP29 KCNJ15 RAB14 INPP4B MDFIC TMSB4X TCF7 CYC1 SIRAL2 INPP5D CYSTM1 ATP5PF TAP1 EEF1D TMCO1 HLA-DPA1 ARPC2 PGK1
Column: 41421_2024_671_MOESM2_ESM.xlsx-Supp_Table_29-Unnamed_24

Genes (698): YPEL5 SF3B6 TOMM7 FRAT2 TAGAP SELENOT RPL34 PPIG CD302 UBB TAF10 YWHAZ H3-3B ALAS2 MSN PLEK PDCD4 KDM6B HLA-B GLRX ATP5F1E RPL10 CAPZA2 VIM UBC EVI2A EGLN1 HNRNPH2 GLIPR2 ARRB2 SNX10 LSP1 MCL1 ADAM10 CHMP1B AMD1 CELF2 TPI1 LRP10 RPS27A H2AZ1 ATP5MK STRADB TYROBP RPL14 EIF1 RBM38 TXN DHRS7 RALBP1 HLA-E KATNBL1 LAMP2 RIPOR2 NCOA4 ACTG1 RTF2 GPSM3 NEDD8 CST3 PFN1 EMC3 SRSF5 SIRPA RPS27 DAD1 PPT1 RBMS1 ZFP36 CNN2 S100P HLA-C PPP1CB FGL2 RPL36AL CD164 RPS3 IL17RA CPPED1 AQP9 HNRNPF UBXN2B TNFSF10 ASAH1 RNASET2 NQO2 BBLN CASP4 NINJ1 APBB1IP S100A9 WIPF1 MIER1 GBP2 CDC42 OSTF1 IRF2 UQCRQ SH3GLB1 HYCC2 MIMS2 MBP HBM FCGR3A GUK1 MOB1A ARL6IP5 MYL12B FTL PPP2R5A BCL2L1 NPC2 IL2RG SUB1 HNRNPDL CHCHD2 FTH1 CFL1 CASP1 ZYX CALM2 BIN2 RBP7 CDC42SE2 CD37 TRMT112 RPL28 XRCC5 RPLP1 GLRX5 RNF149 MT-ND3 IFNAR1 SERINC1 ADIPOR1 RPS6 JAML ASAP1 TKT MT-ND1 ELF1 ICAM3 STAT1 STEAP4 CKLF DAZAP2 MAPK1 SUMO2 ATP6V0E1 RAB2A TNFRSF10C MXD1 PET100 SLC2A3 SLC25A3 TIMP1 MEGF9 TALDO1 SRGN COX5B GAPDH FBXO7 CD48 DYNC1LI1 COX8A TSC22D3 RPL36 GABARAP RABAC1 IQGAP1 RPL7A STK4 ATP5MJ RASSF3 SON ZBED11 PRDX6 RHOG TSTD1 FBXL5 TNFRSF1B IFITM1 KCNJ15 TGFB1 IFIT2 GNB2 TNFSF13B PTPRC SPI1 RPS20 EEF1A1 CFLAR EIF4E3 CALM3 PGLS BCAP31 AURKAIP1 LASP1 ATP6V0B CMTM6 SMCHD1 ARLN RAB31 CSTA YPEL3 RPS24 ATP5MG RPL39 ATP6V1A JUND RNF130 LPCAT2 IKZF1 OAZ1 MT-ND4 TRIR LCP1 COX6A1 CSTB NUP214 SEPTIN7 EVI2B BLOC1S1 SYNE2 LAMTOR4 CFD GIMAP4 OSBPL8 FCER1G RPL27A RSBN1L IRF1 VNN2 MTHFS CXCR4 BCL6 TMEM59 PSMA7 EIF4G2 GRB2 NACA CSK PGAM1 UBA52 UBE2D1 ELOB RGS18 GK ARPC2 GYPC RASSF2 RPS10 SNCA GNAI2 FNIP1 CCPG1 RPL9 APOBEC3A FCGR2A LIMD2 RPS13 COMMD6 BRI3 CTSC SERPINA1 UBL5 RPS9 C9orf78 TSEN34 PTGS2 LAMP1 HCK IFITM2 ADGRE5 ALPL TMSB4X LST1 CMTM2 RPL21 HSPA6 HSBP1 NAMPT QPCT CEBPD NR3C1 RPS8 GNAS ITM2B RPL27 ALOX5 PROK2 COX4I1 LY96 PAIP2 ST8SIA4 UQCR11 MAP3K2 ANP32A PTEN RPS3A MT-CO3 MXI1 TAB2 SELENOK FCGR3B SAP18 BOD1L1 KAT6A OGFRL1 RPL23 TMEM123 ACTB TMEM258 AKIRIN1 RAC2 TXNDC17 CORO1A FOS ZFP36L2 RPS15A RPS23 POMP RPS2 EEF1D MT-ATP6 ARHGDIB LRRK2 UBE2D3 TGFBR2 BLVRB MME MT-ND5 IGSF6 TMEM154 SYF2 GLUL NIBAN1 MT-CYB MAP1LC3B GMFG WAS PRELID1 TAPBP RPS19 NCF2 TRAPPC1 ACAP2 ISG20 LTB SRP14 YBX1 IL10RB CLEC12A RPS16 ANAPC16 RPS25 RAB11FIP1 LAMTOR5 BID CST7 TIMP2 EIF3K VMP1 YBX3 AIF1 CDKN2D CYSTM1 CDC42EP3 SARAF BTG2 GSPT1 MX2 PDCD6 LAMTOR1 PPIB SLC25A39 ARPC5 COX7A2 PGK1 RPL41 ARPC3 FFAR2 SOD2 MYADM STK17B EMP3 TDP2 SFT2D1 SLC6A6 HACD4 PPP1R18 CTSS NSMAF RPS11 SORL1 UBE2D2 CAPZB PSMB8 RAC1 RTN3 FYB1 RPL38 NFE2L2 ATG3 ADD3 RPL37 COX6B1 HBA1 TAGLN2 WAC RPS21 FKBP1A PAK2 RAB7A JUNB UBE2R2 JPT1 NUMB IL6R TZMP1 GNG5 GPX1 CDA PPP1CA PAK1 PSAP RPL8 NCF1 CD55 SH3KBP1 CLEC2B BCL2A1 PCBP1 EFHD2 GLIPR1 CREBRF LITAF UQCRB POLR2J CHMP2A NMI PSMB9 HCAR3 RPL29 MYO1F VASP SERF2 PYCARD MYH9 STAG2 RPL37A DDX17 CD53 ACTR2 FAU MPHOSPH8 FPR2 RTF1 SMAP2 MIDN SET GTF2I MT-CO2 CHURC1 RTN4 RPL18 MNDA TSPO PPP3CA CD44 ATP5ME CPEB4 PYGL SERPINB1 HNRNPK PNRC1 HLA-F RPS29 PBX2 ATP5PF S100A12 B2M CCL4L2 CALM1 ARHGAP30 CNBP CAPZA1 FCN1 NDUFB3 OAZ2 DBI SHOC2 RESF1 S100A11 KLF2 ELOVL5 RPS14 TMBIM6 IFITM3 FAM107B HMGB2 CYBA PRKCB CARD16 BASP1 CAB39 RAB5IF C16orf54 IFNGR2 COTL1 RPS26 HBB RACK1 R3HDM4 TMEM50A MT-ND2 PTMA TMA7 SCAF11 NFIL3 UBE2B RASSF5 ZC3HAV1 HSPA1A SMIM26 BRK1 DUSP1 PTBP3 RBM47 TMSB10 LYSMD2 LYN ALDOA RPL11 CSF2RB DTX3L SSR2 PSME1 IER2 RAP1A UQCR10 CXCL8 LILRB3 RAB5C IDS ANXA3 NCF4 NDUFB6 DCAF12 VAMP2 ZFP36L1 CD46 TYMP GOLGA7 HMGB1 CAP1 SEC61B RBM8A TMX4 REEP5 GCA CYRIB SPCS1 HEBP2 NOP10 PLXNC1 C5AR1 CIRSR KLF6 WSB1 PTPN12 ARF1 RPS7 TUBA4A PPP1R2 METTL9 NFKBIA RPL15 PRKAR1A CTBS MYL12A SEC14L1 HNRNPC ACTR3 TMBIM4 MTPN HLA-A SP100 GPCPD1 CCNI PTPN6 DGAT2 SELL CLIC1 ITGB2 NRBF2 PSMB3 CSF3R DDX5 RPL19 MSL1 TXNIP HCLS1 MSRB1 RAB27A CXCR2 CREB5 MYL6 NDUFA1 H2AZ2 BAG1 STX3 TNFRSF1A FPR1 LGALS3 RIOK3 DDX3X CEBPB S100A4 SDCBP SERP1 RPS28 PABPC1 PARP9 CLEC7A NDUFA3 RPL26 ADGRE2 CREBBP WDR83OS LYZ FMNL1 CYTIP SNAP23 BNIP2 PRR13 VAPA FCGRT SH3BGRL3 CD63 JAK1 RPL30 RNF44 RPL13A RP2 S100A8 LBR ARPC1B CDC42SE1 LAPTM5 TLN1 TAX1BP1 ALOX5AP PAPOLA HSD17B11 RHOA SKAP2 RAD21 CYB5R4 HBD S100A6 MORF4L1 ATP5MC2 TPM3 TPT1 IFI16 PILRA MARCKS PREX1 IGF2R GNAQ RPS12 MKRN1 RICTOR ATP6V1G1 SGK1 RGS2 COX7B STAT3 ACTN1 H3-3A FLOT2 LIMK2 LRRFIP1 MBOAT7 RAB11A NDUFB1 ACSL1 RGS19 UBE2J1 TUBA1A PJA2 RPL6 ATP5MF YWHAB BTG1 RPS18 HBA2
Column: 41421_2024_671_MOESM2_ESM.xlsx-Supp_Table_29-Unnamed_32

Paper: PMC11069589 (part 2 of 2)
